Gene lists read by software from the paper's tables and supplementary files (Rummagene). Names were converted to human gene symbols, whatever the organism studied; row order is not kept.

Genes (6): ABCC8, EIF2AK3, GCK, GLIS3, INS, KCNJ11
Column: v1.xml-Table_1-Gene; v1.xml-Table_2-Gene

Paper: PMC4860009
